Paper: PMC7756213
Gene lists read by software from the paper's tables and supplementary files (Rummagene). Names were converted to human gene symbols, whatever the organism studied; row order is not kept.

Column: LT-26-1629.nxml--Gene_Symbol
Caption: and LNs of a nontransplanted swine and from an ectopic and native liver of P**1**  Definition of Genes InvestigatedALBCYP1A2ASGR1OTCCYP7A1CYP27A1ABCB1ABCC2DPP4LYVE1EpCAMPPIAACTB
Genes (12): ABCB1 ABCC2 ACTB ALB ASGR1 CYP1A2 CYP27A1 CYP7A1 DPP4 LYVE1 OTC PPIA
